Paper: PMC7588739
Gene lists read by software from the paper's tables and supplementary files (Rummagene). Names were converted to human gene symbols, whatever the organism studied; row order is not kept.

Column: mmc2.xlsx-TableS1-Table_S1_The_810_TSGs_with_their_TSS_caculated_from_expression_atlas_of_GTEx_portal
Caption: Supplementary data 2
Genes (731): TNNC1 MOG IDI2 PMP2 PERM1 TFF1 CTRB2 CELA2A HGD AGT MUC5AC CDHR1 CELA2B CAMKV PADI3 S100P SERPINA1 CFHR5 CHGA PRSS3 PDZK1 AQP12B AGER OTC ASPRV1 AVP CLDN19 GBP6 SLC34A1 TMIGD1 ASGR1 DRP2 SERPINA7 FABP1 A1BG COL22A1 SLC12A3 IL37 SPRR2A CALML5 PADI1 REG4 CFHR3 KRTAP1-1 SLC26A3 CSTA ANGPTL7 KIF5A LMOD2 ACSM2B CEL MYH1 TTC9B SLCO1B3 COX6A2 CTRC SLC27A5 CEND1 CPA2 AMY2A GFAP SERPINA6 REG1B SLC22A12 SBSN VSIG1 STMN4 EPS8L3 CDX1 TNNI2 LCE2B TMEM213 PROZ NPPB APOF PPDPFL CYP4F2 CCK DEFA5 GABRD KRT80 MYL2 HABP2 SLC22A1 ERMN CCL25 BARX1 C11orf86 F9 CTRB1 APOBEC2 SLC10A2 HPX INSM1 CLCA4 CPLX2 KRT2 MGAM CALY CA3 NEB MISP GH1 SLC38A4 CYP2A6 GLYAT CLTRN SFTPB APLP1 IL36A SERPINA11 ATP2A1 CGA TAGLN3 AOC1 PON1 TNNI3 BPIFB1 MYLK2 CASQ1 SLC22A8 NNAT KRT5 SLN SCGB1A1 HPCAL4 CYP4A11 SLURP1 GCG REG3G HGFAC SLC17A2 UPK1A CEACAM6 CEACAM7 ANKRD2 CLCNKB UGT2B4 PROC MS4A15 SERPINB5 TNNT2 NCAN MYOT KRT25 CLPS ADIPOQ NRGN KPLCE PGA5 SYT5 UGT1A4 MYBPC1 MYH2 PCK1 MYBPC2 ARPP21 SFTPD PIPOX TTR VGLL2 ITLN1 VSNL1 LHB LCE1A RBP4 OPALIN AMBP ACTL6B MYOZ1 DUSP29 FETUB UPK1B GAST UNC45B KRT13 ASCL1 NAPSA SCG2 HJV CYP2C9 GCGR APOA4 REG3A CDK5R2 FBXO40 KLHL40 CEACAM5 GHRHR TRIM54 MUC2 NKX6-1 ENHO CIDEA OXT CDHR2 LIPF CKMT2 AMY2B NMRK2 HAL AGXT UNC13A DSC1 OTOS ATF5 HAND1 F7 LY6H SI GKN1 ALOXE3 SLC6A19 IGSF1 CYP4A22 POU1F1 CA1 PPY CELA3B CLRN3 MYO18B CPO C8B ANGPTL3 PYY PAQR6 DSG1 REN ANGPTL8 SMTNL2 GRM4 NR1I2 KRT6B UROC1 C10orf71 TF ALPI SERPINA12 SULT4A1 KRT77 RBPJL ATCAY MYL11 CYP2C8 ACTN3 FTCD CDH17 FABP4 SDS PDIA2 INS SEPTIN3 SLC1A2 LY6G6C SAA4 DCD AMN FGG GPM6A TMEM72 TGM3 CRNN TGFBR3L UPK2 IL1RN RDH16 UGT2B15 SLC25A47 CAPN14 F11 SYP SERPINC1 CELA3A SMTNL1 SYNDIG1L GPD1 HAO2 CTRL BEX1 ETNPPL S100A2 ADH7 SLC39A5 MOGAT2 CREB3L3 CALB1 PLP1 SLC5A1 GUCA2B CACNG1 MT1H DSC3 DIRAS2 TTN VGF MYOM2 FCN3 HHATL CDH16 TDO2 ACSM2A CSRP3 IGFN1 MLIP IP6K3 CBLIF MIOX APOA1 SFTPA2 SLC12A5 MUC6 GUCA2A PLA2G1B SFTPA1 CYP2B6 KRT24 CYP2A7 TMPRSS6 REG1A OLFM4 LDB3 MYL1 HAMP IGFBP1 MBL2 APOA5 F12 JSRP1 MAG SPP1 HNF4A LGALS7 UGT2B17 CYP1A2 SNCB AFM KCNE2 SCGB3A2 APOH STMN2 PLIN1 KRTAP3-2 CPS1 CFHR1 TFF2 TM6SF2 KRT78 PGLYRP2 KRTAP11-1 PHGR1 NXPE4 C8G PCSK1N APOB CYP3A4 TECRL FXYD2 BHLHA15 ATP4B SCG5 PRODH2 FGB PRX PPP1R14D DKK1 SPINK1 MYF6 ERP27 CIDEC CFHR2 LCE5A THRSP ALB BCAN GHRL UCP3 CDX2 ARG1 PSAPL1 SYNPR PTPRN FAM151A SAA1 SLC17A7 SLCO1B1 CASP14 CRP ORM2 TUBB4A MUC13 ITLN2 POMC ADH6 LCE2C RBP2 CPB1 SLC5A12 ASB5 DHRS2 CST6 MYOM3 NAT8 PLG DPYS CTSE SYT1 PSCA TFR2 PKP1 INA SFTPC DMKN LY6D XIRP1 MYO1A UGT2B10 PVALB AMPD1 PNLIPRP1 WFDC5 LYPD2 LIPE CKM MT3 SLC13A2 MYH6 TRIM63 GNMT ABCG5 INHBC GABRA6 LCE6A APOA2 PSD2 ARHGAP36 SERPINF2 APOC3 SAA2 SPRR2D LORICRIN LMTK1 MLC1 C9 FLG2 TRARG1 DPEP1 SLC38A3 SYCN ACTN2 APOC1 KRTAP1-5 TNNT1 CDSN CHRNA1 TNNC2 MYL3 UMOD KRT20 KRT85 MBP ITIH3 MYOG MYL4 KRT33B AQP8 HPCA FLG SERPIND1 ATP4A FAM163A TSHB MS4A12 MAB21L2 RYR1 KRT71 CHIA MOBP SERPINA4 SLC22A7 DEFA6 ZIC1 KCNJ9 SPRR2G TNNT3 ACMSD ATP1A3 SCEL SFTA2 MS4A10 SLC13A5 KLHL41 SRL AQP2 CPA1 PGA4 ABRA NRAP SLC2A2 OLIG1 GH2 ZG16 DDN SLC10A1 HPD ACTA1 CLPSL1 ADH4 CRYAA MYBPC3 FABP2 PMCH AMDHD1 KRTAP1-3 MUCL3 HPR HAO1 MT4 SAA2-SAA4 RPL3L C4BPB CHGB KRT31 ANKRD1 LCE1C GCKR LGALS4 ACTC1 MYH7 FXYD4 ACER1 KLK7 TM4SF20 SMIM24 GPA33 SULT2A1 TM4SF4 KIF1A C4BPA HP LCE1B CDHR5 TNNI1 SFRP5 CLDN18 TAT CXCL17 ADPRHL1 HMGCS2 PAH VIL1 ABCG8 AKR1D1 CYP8B1 LCE1F TRDN BAAT SMYD1 KRT1 AQP4 ADH1A GSTA2 FBXL16 RUNDC3A SERPINA10 FABP6 CUZD1 SST AGXT2 NEUROD2 F2 CBLN1 CLCA1 STRIT1 NCMAP SPP2 KLHL30 SERPINB7 SLC7A9 CACNA1S TTC36 G6PC1 GGTLC1 FSHB GNG3 TMOD4 BTNL3 TMEM145 ZIC2 BMP10 ASGR2 PGC CHST8 MB SPINK4 FBP2 NPPA GAP43 FGL1 MYL7 CHD5 S100B HRC MUC17 BAIAP3 UPK3A BHMT CNIH2 SYN1 LEP HPN NPHS2 DMBT1 SCG3 ACOT12 MAT1A SYT4 STAC3 AHSG CAMK2A FGA SIX6 LMOD3 GKN2 LCE1D PYGM SPRR2E MYO15A ALOX12B CMYA5 ISX EEF1A2 SPRR4 LCE2A MUC3A SERPINI2 PRL ORM1 PPP1R27 KRT4 THEM5 ELAVL3 ENO3 KRTAP3-1 CELF3 CPN2 SLC34A2 SLC15A1 NR1I3 ITIH2 PRSS1 INHBE KRT81 CACNG7 HRG NEUROD1 CHRND DHRS7C APCS GRIN1 GP2 LRG1 DRD2 ANXA10 SYNPO2L KLK5 SH3GL2 LGALS7B FABP3 TCAP NTSR2 ALDOB TRIM29 LHX3 PACSIN1 TRIM72 HSPB3 SNAP25 CYP2D6 PGA3 GC TM4SF5 PDILT ADAMDEC1 NSG2 PLA2G2F MYOZ2 AKR1C4 MEP1A MTTP TMEM59L CHP2 ITIH1 MS4A8 UGT2B7 KRTDAP MEP1B SMPX GLYATL1 VTN KRTAP3-3 CYP2E1 KPRP GAL SLC17A1 C8A TMPRSS11B KRT10 JPH1 MYPN XIRP2 MPZ NKX2-5 ASIC4 SLC22A6 STYXL2 LBP PAX2 KLHL38 CA9 CPN1 PNLIP LAMP3 KLK13 KNG1 KRT14 KCNJ1 CPB2 TMEM52B SLC12A1 KLK1 LCE2D

Column: mmc2.xlsx-TableS3-Table_S3_The_scaled_blood_cell_signature_matrix_of_EV-origin_approach
Caption: Supplementary data 2
Genes (565): IL40 IL10RB S100A9 PLAUR MX1 RASGRP4 NLRC4 TMEM140 PF4 CASP4 TNFRSF13B S100A11 DEFA4 FOLR3 ENO1 STK4 CD53 BST1 IFNG UBALD2 FBXO5 CCNA2 IFITM2 ALPK1 CD247 RNASE3 RRM2 MPIG6B HRH2 LPAR2 TLE3 RAB43 ACTR2 NEK6 RIN3 P2RY8 TREML2 APOBEC3G IGSF6 GLT1D1 CTSS PLBD1 CD40 OAS3 CEACAM4 FCGR2A TNFRSF1B SERPINB10 DENND3 COTL1 CDA SH2D2A PHF21A CNN2 BTLA EVI2A ALPL LY75 RHOG NINJ1 ICAM3 DYSF SP110 USB1 PTAFR GYPA CD58 GNB2 SPN CORO1A MSL3 EIF2AK2 RILPL2 CENPA NMI LTA EBI3 DPEP2 ZNF467 TNIP1 GPR183 CARD19 TNFRSF10C CD300LB FCER2 SEMA4A PLXNC1 TNFSF9 CX3CR1 ABTB1 SH2B2 ADAM8 WAS ARPC5 STAT1 GMIP IL18RAP P2RY13 ITGB7 TLR7 ARRB2 PRKCD CCR7 TNFRSF17 CLEC4E CD300A TREML1 KIR2DS4 RFLNB FGD3 LYN SH3BGRL3 MPP1 MMP25 SIGLEC9 GPSM3 LSP1 IL2RB OASL TLR6 GATA1 ALOX5 CD48 H2BC4 SRGN TUBB1 SLC25A44 PGLYRP1 H2AC6 PCLAF CSF3R ITGA2B CDC42SE1 GP9 REM2 FBXL5 RGS19 CDC123 TMEM131L UBE2C LCP1 CDC42 TNFAIP6 AP5B1 TTF2 HBG1 GPR132 C16orf54 NTNG2 SECTM1 ADGRE2 KCNE3 HLA-DQA2 RHOF HBM ARHGAP9 ISG15 RPS6KA1 KIF4A MXD1 CTSW ITGB2 LRRC25 TSPO2 SELPLG SYTL3 LCK EFHD2 IRF7 NCF4 PREX1 OAS2 CLC PIK3R5 LOC400499 BATF TRAPPC1 ZDHHC18 NFKBID KIR3DL2 APOBEC3H NHSL2 RGL4 MKI67 CLEC17A TNFRSF9 AQP10 MX2 WIPF1 TYROBP KIR2DL1 OSTF1 TLR8 ELF4 FCGR3B EMB ENTPD1 SLC9A7 TNFSF13B PGS1 SLC4A1 TRIM25 DYTN WNT10A IRAG2 RGS14 CYRIB MMP9 GPR141 LILRA2 DOCK2 LAT2 FCHO1 H2BC13 ANKRD33B APBB1IP GFI1B PGK1 NIN MTFP1 HBA1 SLA2 NOP10 CD86 S1PR4 C3AR1 BCL2A1 C1orf162 UPP1 AZU1 ARHGAP26 TRIM58 SLC11A1 RGS18 BASP1 TFEB BCAS4 TIFA RARA USP15 CYTIP MFSD2B LMNB1 HBQ1 RNASE2 STX11 CCR3 IL17RA RAB44 SKAP2 LYL1 TCF7 EPB42 AQP9 RUNX3 BLM MCM2 PPM1M PILRA HSPA6 CD82 TASL LAPTM5 ARID3A XKR8 PLEK DEDD2 MPO PGD CLEC6A GZMM PIF1 BIN2 RAC2 CENPI FERMT3 RAB8A STK17B MAPK14 SH3KBP1 TLR4 XPO6 CCNI2 MCEMP1 FRAT2 PRF1 ADGRE5 CD7 MNDA FGR ATP6V0E1 P2RY10 PTK2B AGTPBP1 B3GNT8 FCAR CD226 TCF19 DOK3 NFE2 SLAMF1 ARHGAP45 SLAMF7 TAGAP LILRA5 TMEM71 RASSF2 S1PR5 PSTPIP1 CEACAM8 PRR11 ADIPOR1 IFIT1B MYO1G SNX20 LRFN1 MOB1A TCL1A HCK PLAC8 HMSD MEFV RUMY2 UBXN2B H3-3A CPPED1 OSCAR ST8SIA4 RETN IL2RG IFI44L OR2B6 ORAI2 CSF2RB ELANE CD177 TNFRSF8 PRSS57 ZDHHC12 LPXN CD80 PYGL KCNE1 H2BC12 PEAK3 FAM111B CLEC4A CAP1 H2AC20 DEFA1B STXBP2 PPBP TK1 USP10 KIR3DL1 FCN1 PPP1R18 FPR2 CXCR2 PTPN22 ATP6V0B CFP SLC22A4 ADGRE3 GZMH GNLY FLOT2 TSPO MCM10 S100A12 APOBEC3B R3HDM4 MSRB1 HELB TREML4 NAMPT NCF2 APAF1 SLC16A3 LILRA6 CREB5 CLIC1 IKZF2 IFIT3 MCOLN2 CST7 RNF24 HBG2 NBEAL2 C5AR2 YPEL3 ACTR3 RALB RHAG AGO2 NLRP3 NLRP12 PPAN GYPB MYD88 ITGA4 GYPC SLC12A9 FCER1G PLCG2 PGAM4 PADI4 CYTH4 GLIPR2 CTBS INKA2 NDE1 TLR2 MS4A3 OAS1 C19orf38 CCNJL LY6G6F KLF1 FMNL1 CSF2RA TBX21 TAP1 ALOX5AP CEBPE FPR1 FRAT1 TLR1 VSTM1 BMX HCST PROK2 PGAM1 GPR15 SLFN12L GCSAM RASGRP3 ITGAX PIK3CG SLC25A37 NINJ2 SLC19A1 C5AR1 ITGAM AHSP NKG7 ARHGDIB RNF10 CLEC4D PFN1 CAMP HBB HLA-DQA1 CR1L MKNK1 MMP8 RBM38 ARPC2 SIRPB2 CD300E SPI1 PRAM1 H2AC13 MAP2K3 RNF149 GNAI2 LIMK2 HMGB2 TNF DUSP2 ADAR CCL22 IRF4 CABP5 SIRPB1 NCF1 HLA-C SLC15A4 IMPDH1 VNN1 BPI GCA ARL11 NFAM1 NUSAP1 VASP SMAP2 GTPBP1 OSM GRK6 IL1R2 TALDO1 TREM1 TEC SLC16A6 HBA2 NUDT5 VNN2 CCNDBP1 FCGR1A IL21R APOBEC3A CXCR1 VAV1 PRG2 BID SLC2A3 FUT7 PIK3CD GPR84 SORL1 FKBP8 ST3GAL2 AGTRAP OAZ1 NRBF2 IFIH1 APOBR UBE2J1 SHKBP1 TMCC3 SDCBP LITAF HK3 RELT TRAF1 CLEC12A RIPOR2 B3GNT2 CEACAM3 GZMB LILRB3 FYB1 MOB3A FFAR2 MYO1F NCR3 VSIR RAB3D ADGRG3 SELL SKAP1 JAML STK10 ARHGAP30 HBE1 HBD CDT1 ATAD5 IKZF3 ALAS2 PTPRC NCOA3 PFKFB4 TKT CD70 SLC25A39 PMAIP1 SAMSN1 HPSE OR2W3 TGFB1 ANKRD44 DEFA3 SLA

Column: mmc2.xlsx-TableS4-TableS4_The_tissue_signature_matrix_represented_16_types_of_tissue_solid_organs_of_EV-origin
Caption: Supplementary data 2
Genes (91): GAL CEL MYL11 KLK1 GNG3 THEM5 PDZK1 DHRS2 CUZD1 FLG NPPA MUC13 MYO1A DSC1 ADAMDEC1 AMY2A IL1RN POMC PTPRN ASPRV1 MOBP CA3 CLTRN CAPN14 TGFBR3L TNNI3 ORM1 THRSP AHSG MYBPC3 FGA SLC12A3 KRT13 PGA5 ALPI GPA33 FGB CHST8 DKK1 MUC5AC CDHR5 PRX LYPD2 PGA3 SPINK1 CEACAM6 TNNI2 LY6G6C FCN3 ITLN1 SFTPD MYOM2 REG4 TRARG1 UPK3A VSIG1 FGG SNAP25 MYL4 ALB ANKRD1 APOH FABP3 CSTA CDH17 MYBPC2 KIF5A PGA4 TNNT3 CTSE FABP4 TGM3 PCSK1N APOA2 GHRL OLIG1 LIPE GABRD TNNC2 PRSS3 AGER LGALS4 CEACAM5 GBP6 CTRL GFAP SCG5 BAIAP3 LAMP3 S100B MPZ
